Gene lists read by software from the paper's tables and supplementary files (Rummagene). Names were converted to human gene symbols, whatever the organism studied; row order is not kept.

Genes (9): WT1 NR5A1 FOXL2 ALDH1A2 SOX9 CDH1 DDX4 PODXL PCNA
Column: pgen.1010240.s011.docx-0-Antibody
Caption: **S4 Table**  List of antibodies used in this study.(DOCX)  Click here for additional data file

Paper: PMC9200307
